Gene lists read by software from the paper's tables and supplementary files (Rummagene). Names were converted to human gene symbols, whatever the organism studied; row order is not kept.

Genes (84): GJB3 KDM4D ZNF142 SNX19 UBE2E3 TNFSF9 HPGD KCTD2 APEX2 SPHK1 MRGPRX2 GMEB1 SETDB2 MMADHC STING1 F3 RELT PABIR2 ARHGAP11A CYB561D2 PRKAR1B ETS1 SPRR1B CTSV DCAF4 KCNK10 AXIN1 IL7R WWC2 NWD2 PRODH HCAR2 MTHFD2 TUBB4A FAM89B FST CDC7 CRIM1 VHL HSH2D HACD4 RRN3 S100A7 MAP1LC3B GJA1 RFNG TINF2 ERRFI1 IGFBP3 SPRR3 THBS1 SLC36A4 NUDT13 KCNK1 KRT23 WRAP73 PCLAF ITIH4 ZNHIT3 FOXO1 PADI3 SH2D5 PI3 PHC1 TCTN3 SLCO4A1 SASS6 PACC1 ZNF808 TMEM154 NIPSNAP3A LRP10 GABARAP HMGCS1 FOSL1 RBM18 KRT36 LYSMD1 PLAUR NATD1 KRT74 HOXC12 TADA2A SPRR1A
Column: jem_20240827_tables3.docx-0-Gene_name

Paper: PMC11841684
